Gene lists read by software from the paper's tables and supplementary files (Rummagene). Names were converted to human gene symbols, whatever the organism studied; row order is not kept.

Genes (2123): SMCP, TASOR2, AKR7A2, POGLUT3, CSNK2A1, EVPL, CREBBP, POLM, ACTR5, KPNA2, NEMF, LAMA5, RBMXL1, OR52K1, IFNAR2, CHIA, MRPL1, BLTP1, AKAP13, PITPNM1, TTC4, ZNF263, GPM6A, PASD1, SERPINB12, RABGAP1, CLCN1, OR52A1, PRMT3, FBN2, CFAP97, GMPPA, RABL6, ADD2, NBEAL1, GALNT13, ATP6V0A4, EPM2A, ARFGAP3, KCNB2, SORBS1, GSTM4, SPTAN1, DCBLD2, CYLD, SHPRH, PDXDC1, MED15, HCAR2, IL22, KAT2B, OR4K1, ZC3H6, KMT2C, GTF3C1, MTERF3, ZFP64, CACNA1E, MAGI3, CUL9, KLRC2, NCOA1, ANLN, COL4A4, ELF4, WRAP53, KRT18, SF3B2, TPP1, CALCOCO2, ZNF443, CABIN1, AVPI1, PROZ, USP44, ADORA2B, KMT5A, LRRC10, MRC1, DTNB, FAT3, MATN3, FBXO11, CROCC, IGF1R, ICOS, ADAMTSL5, OR2T12, NAAA, IQUB, FCHSD2, SLC25A3, PTPRD, TRAM1L1, KDM6A, KIAA1549, RASA2, DICER1, ANKRD36C, SLC9A6, MAP3K5, LTK, CWC15, OR2A2, MARK3, RPS6KB2, MTO1, BRCA1, DNAI3, SPP1, GOLGA8M, OGDHL, USF3, ANKRD18A, NWD2, GABRE, TSC2, PPP1R3C, PDGFRL, S100A4, STARD8, PDE3B, DHX9, KLF5, PDS5B, CGNL1, IGSF1, CPSF4L, CUBN, CDKN1B, SLIT3, CLCN2, XKR5, MANBA, PSTK, RFPL3, DRC12, SETD1A, TRPS1, GCC2, RYR2, ADCY10, ZNF608, TLR4, PIK3CA, PAX3, NUP98, OR4M1, SLC2A13, GOLGA8F, DOT1L, ASS1, UBE2F, SCN7A, TGFBI, SOBP, MARK2, FAP, NLRP8, RHNO1, RRP1B, TINF2, NAPSA, OSBPL2, TESMIN, DTX2, C6orf163, CRIPTO, ADGRL4, CPEB4, ADAMTS12, CD163L1, WASL, PCDH9, KMT2B, ANXA4, TRIM29, ETF1, RERE, NEK8, GUCY2C, UBR1, MYH8, PAK2, SPMIP9, PLEKHA4, CD3D, TRPM3, CCAR1, MT-CYB, KRTAP10-4, ZNF225, TRMT112, HYDIN, HTATIP2, ITGB8, LSM1, GOLGA6L9, RPL38, STAT5B, ETFA, PER1, TRIM77, TAF3, STYXL2, ARHGAP44, ZFPM2, APOB, ZBTB12, ACSM3, NSMAF, FIP1L1, HLA-DQA2, ELAVL2, SMARCA4, BHLHE40, RPL10, ABCC10, ABCA7, CYP39A1, SAR1B, SLC16A7, AGTPBP1, RPS20, CPNE5, TIMM44, BUB1B, MAGEB6, NLRP11, JAML, RAB11FIP5, TDRD1, NLN, RTF1, PDE1C, GRK5, OR10G4, HMCN1, ZNF461, WASHC5, MYEF2, TNPO2, SPATA4, KRT38, SPEN, EMC2, UPF1, ROCK1, RBM45, SYVN1, HOXA6, ABCC9, OBSCN, YEATS2, CPNE8, ARAF, PDE1A, PIK3CG, GRIP1, SCN1A, CUEDC2, RPS12, ASXL1, MORC3, DCAF1, NACAD, CNIH4, AGRN, NEIL3, RNF220, CYFIP1, TEX26, TMOD3, TCOF1, EHMT2, NKAPL, LIPT2, CALCRL, CD52, MUTYH, ADARB1, AP1S3, PIK3AP1, ANKRD26, RIF1, LACRT, ADGRD1, SLC4A5, DLAT, SLC26A3, CFAP74, ACTRT2, SMAD4, FLNC, MOGS, ICAM3, ZNF17, USP13, SIGLEC5, ZKSCAN4, GTF2IRD2, CDH22, FANCD2, PAPPA2, ALOXE3, ISYNA1, DQX1, CACNA1S, BICD1, RAD50, RIMS1, TIPIN, DCTN1, KCNH1, FOXE1, ZNFX1, CCDC158, COL1A2, DIS3L2, ELANE, MYPN, SEC61A2, CPB1, TENM3, FURIN, FOXC1, OR5H1, DPH2, MUC16, BAP1, HAS2, KREMEN1, ANKAR, PLIN1, LRP6, BID, AICDA, PRH2, LUC7L3, GSTT2B, SPAG17, SF3B1, NPHP1, A2ML1, DNAH8, INPP5A, DOCK7, SRPRA, S100A1, PHLPP2, RECQL4, ECHS1, NFKBIZ, OR11H12, IGSF3, ZNF300, TTLL8, EMC4, TBC1D3L, RAB6A, PTPRG, TPP2, WDR4, ZNF891, WDR1, SREK1, IFT80, YBEY, ZNF530, LYPD6B, MICAL2, COL5A2, MT-ND5, MGAM, C12orf57, ZNF112, PEG3, LRIG1, PIP4K2B, LMO7, IRF6, NCAM2, MDH1B, LRRC43, PTPRC, HDX, AGMAT, PPFIBP2, SFPQ, DAB2IP, MARCHF6, PCYOX1L, MSL3, PCDHB5, FAT2, AGBL4, NAALADL1, LIPA, RTL4, ATP11B, CDH8, CDH17, NBN, FAM151B, CYP20A1, DNMT1, KLF10, GSR, BAZ2B, CENPL, IFT88, SEMA4A, DCHS2, TRMT6, MRPS30, RARG, NUTM2E, OR10AG1, STK11IP, NCOR2, SMARCA2, ANKRD31, VPS13B, RASAL2, KIRREL1, LAMB4, ATRX, RLBP1, MYH7, ITGA11, SGCD, BTG3, SLC39A12, PRDM6, MUS81, PFKL, MYH15, ZAN, ZNF24, NUTM2G, CACNB1, SLCO3A1, CARD6, ENPP3, MYO3B, DMXL1, CSMD3, TRHDE, PPP6C, SUFU, ATP6AP1, SKA3, SFRP4, ZKSCAN5, PCNT, ZFAT, STAB1, TBC1D31, OR51T1, DUXB, DNMT3B, GRB10, PTGDR, DMXL2, PLCB3, SLC2A2, SRD5A1, ADGRL2, NYAP2, ZPBP, CACNA1F, SLC6A13, MS4A7, PRKCE, KIF4B, MYO18A, PABPC1, KIF5A, MAD1L1, EXOC8, CCT8L2, MALRD1, HNRNPCL1, SEH1L, TRIM4, FBN1, VAV2, TEP1, FGFR1, ZNF735, TESK1, POU2F1, AKNAD1, DBP, CPD, PDE8B, HDAC4, IFT81, PRSS54, H2BC15, DAP3, DNAH10, SLCO4C1, CDC27, COL6A6, SYT4, POLQ, PHC3, HAX1, CCL3L1, PORCN, NT5C2, CHPF2, WDFY3, GALK2, CDH4, ZFC3H1, RNF213, ARMCX1, SLC28A2, SLC12A9, SPDYE6, MYO5A, GRIN3B, KLF4, KRT14, CGAS, VPS52, OR6N1, MAML2, MS4A10, PKD1, PPFIA2, HDAC10, MMP9, BTBD1, DHX57, ADPRS, OSBPL10, HBD, MLC1, CMAS, BMP2K, GHDC, PIGM, MAP3K19, TLR3, NOMO1, HHAT, METTL4, EMSY, PRG4, TGFBR2, MAL2, CCDC18, ZNF625, SCARA3, RPE65, RAD1, LILRA2, DNAJC22, TRRAP, SEC23A, EIF3A, IRAG2, CDH2, DNAAF1, MUSK, ZXDB, CEP128, RAI1, ARID1B, NUB1, CAMSAP2, NCOA2, HCAR1, HNRNPAB, ARL14EP, EIF2B3, ANKRD20A1, BLTP3A, TTN, KCNA2, CXXC1, PRAME, GARRE1, CNOT1, PERP, TMPO, CSRP3, THOC6, SULF1, TMIGD1, DLC1, ZNF675, RADX, KNL1, ASCC3, NR4A1, PRPF40B, SCUBE2, NCAPG, TTLL4, ZNF551, KLHDC7B, OR10G2, HPF1, CRACR2B, CFTR, EYS, CEP164, DCC, KIF13A, NACA, PON1, AKAP5, HSP90B1, UNC5C, H1-2, MUC21, ALPK1, PAX4, INO80C, PRRC2A, OR2M4, KIF9, RASA1, KRTAP16-1, ULK2, MT-ND1, TG, TSEN34, BTN3A3, EZHIP, HOXA7, ARID1A, DNAH5, RGS7, KCNJ13, FOXJ2, CPLX4, AZIN1, NXPH1, UBXN10, PNPO, FRAS1, ERCC8, SMYD2, VPS13D, AFF4, IPO4, ADAMTS9, NEFH, ASGR2, FLG2, KRT25, BTAF1, GPR37, UNC79, NPFFR1, VEGFC, ZXDC, CASP8, DNAH14, FAM234B, PIKFYVE, ACP3, UIMC1, STRC, SPHKAP, TSPAN4, DLX6, KRT19, PCDHGA8, SHC2, DDX6, TRAF3, ADAMTS10, LBR, RTTN, ERBB3, WWOX, CATSPERE, FGG, ZC3HAV1, RPGRIP1, EIF3G, CDK11B, SMARCAL1, DACH2, ZFHX3, MTOR, MVP, DNAH3, ISOC2, NT5DC3, PTPRM, KRT85, TMC8, FAM135B, PKHD1, MYO19, CLDN14, NIPBL, CARD14, LMBRD1, OBP2B, PCDHB2, IMMT, KLHL11, ALDH6A1, PPP1R2, STXBP2, SENP5, COL11A2, CORO2B, CFAP54, PFN4, LDHB, RLF, LAS1L, ANO8, CRYBA4, DYNLT2B, RIPK2, DTNA, ZBTB3, PNISR, ZNF609, XRN2, CEP192, ATM, GK2, MOB1A, ALDH1L2, MSH2, OSCP1, PIK3C3, LILRB2, ST7, FHAD1, HAGH, MYH10, CCT4, ANKRD36B, FAM47C, DDX60L, LRRCC1, ZNF318, RANBP2, LY75, RPF2, RAB3GAP2, FSCN3, TET1, ZNF560, DCAF8L2, LAMA1, MDN1, ZNF540, DRC1, ADAMTSL1, SLC35G4, MBTD1, PLAGL1, SKOR2, CTSK, DPM1, TECRL, MECOM, VWA5B2, PROS1, CNOT12, DROSHA, APOOL, KIR2DL4, PRAMEF9, ANO5, TYW2, PHOX2B, CCDC146, ZFP90, TBL1XR1, SLX4, ARHGEF16, MEX3D, SLAMF1, PCNX1, PDPR, NFKBIA, ARHGEF5, KANK1, NOTCH4, CIRBP, LIPH, ATRNL1, LACTB, PRR14L, HSD17B4, PLEKHM3, HECTD3, CCDC87, DOCK2, FRK, HTATSF1, AUTS2, ALMS1, DACT2, ZNF492, ZNF723, MUC3A, TPO, AK7, KIRREL2, ABCF2, IFIH1, NUTM1, SPRY2, ICE1, KIAA0825, APOBEC3G, NDST4, HOXA1, UBE2E1, OR1L4, STK38, SESN2, OR9G1, KAT6A, ZNF655, ICAM5, ZP2, ZNF425, FAM8A1, PRRC2C, TOR1B, IKBKE, OCEL1, PLD2, GRHL1, EPN2, CARMIL1, PKHD1L1, OR2L3, PPP1R9A, KIAA1143, LRRC8E, TJP1, RELCH, GTF2IRD2B, SLC27A2, MYBPC1, TEC, SEC24C, YME1L1, MUC22, MKI67, USP20, PNPLA8, GRIN2B, SDHA, EDRF1, ZNF711, GLUL, KCNJ14, RPS6KA5, ZNF564, SORCS1, TRMT1L, TSNAXIP1, CCDC183, NRK, ZNF181, TESPA1, PRDM11, GNAQ, DNAH1, KDM1B, SFXN4, YLPM1, C9orf72, TMF1, NOTCH3, ALOX12B, SLC25A5, METTL9, ABCA1, IFT122, KIF2C, AP2A2, RNF103, LYST, EGFR, GPR15LG, GCLC, ZBBX, SPATS2L, CARMIL2, ERVW-1, HEATR1, TNNI3K, GNB4, TOP1, MAPKAPK2, TMEM185B, PLEKHG2, HACE1, PTPRK, SEC24B, PSG6, LNPEP, CEP57, KAT2A, LRRK2, COG2, MYF6, ORC2, TRAIP, CATSPERT, RSBN1, BLTP2, MED12, TP53, WDR53, USH2A, NFATC2, MAN2B1, HTT, GFI1B, B3GNT4, F8A1, HLA-DRB1, CLK1, TBC1D3E, RPL5, PLA2G1B, SPACA4, POU2F3, RFX5, ABTB3, YOD1, OR8B3, NR2F2, ODF2, SCUBE3, RNF41, HIC2, SPC25, DPY19L1, POLK, UBE4B, FAM184B, AFF1, USP8, LRRN1, NLRP12, PIP5K1B, VCF2, LRP2, PCDHGB1, WAPL, CSMD2, GALNT6, CCDC88A, PIK3C2B, ATF2, LTBP1, MROH5, ZNF622, OR52J3, CES1, FAT1, FCGBP, KRT37, TCF4, MUC5B, OCA2, ZNF572, SETX, KLHL29, OR52R1, BIRC6, FGD6, MED12L, CREB5, USP15, PPOX, MMACHC, LPA, CTPS1, CPAMD8, FANCG, DOP1B, PRTG, GALNT7, C5, DOCK4, RAET1G, EIF3H, ARHGEF17, SNAI2, CDH23, CFAP61, IVL, BHLHE23, NBAS, STAG1, PDE4D, GSN, REST, GALNT8, LAMC1, ITPR2, AHNAK2, OR8H1, HNRNPK, ARHGAP24, RALGAPA2, TMEM59, PRKDC, OR5AK2, AGGF1, XRN1, CACHD1, HHLA1, PCDHGA6, DHTKD1, OSMR, TENT5B, VPS13C, OR6C74, PCDHA6, FAM13B, KIF21A, DAXX, EME1, ANKRD55, EIF6, SIGLEC12, PLEKHA8, FCRL4, FBXW7, TMEM63A, GZMH, FOXI3, QRICH2, CCNE1, OR8U1, TFAP2D, BSND, PRX, THEM5, OR2T3, FLI1, CKMT1A, SLC16A4, NIN, SLC52A3, RGCC, BMPER, TPST1, DNAJC1, PGM2, PHIP, ADCY8, RGL1, RELB, PLXNB2, KHDRBS2, TIMCC, BRWD3, C2CD2L, RNPC3, TRIM49C, C11orf71, LRRC66, PAQR4, PIP5K1C, EYA2, OGFR, KCTD3, LRP12, CENPF, LTBP2, CNTN4, DSC3, TK2, B4GAT1, TAS2R45, PTGFR, HPSE2, ADGRB3, WLS, SYNJ2, MT-ND4, PLK3, PPARGC1A, HLA-B, PTP4A1, SBF1, ESRP1, BCLAF1, ZYG11B, GTF2H4, PRSS48, ANAPC13, PBRM1, PJA2, TRIOBP, ANKRD30B, CRYBG3, TRIM66, GTF3C2, PLA2R1, MYH9, ADGRV1, CSF2RA, RAPGEF2, MAP4, TYW1, LAPTM4A, CKAP2L, FRYL, SKIC2, PRPF8, WWP1, TEX14, CACNA1H, LUZP1, SAV1, GBP6, SLCO1C1, ZNF700, EVC, ANAPC2, FBXL16, UBR5, ZCCHC4, PCSK5, BAG1, NUFIP2, BTK, TBCCD1, ADGRE5, PER2, ATXN1, PTEN, PNMA6A, GOLGA6L10, ATP1A1, GOLGA8S, KRTAP4-9, DOCK1, SPAG9, COLEC10, HDAC5, SNRPC, USP7, BRINP3, ID2, PAX9, SPTB, HOXD13, NBEAL2, DSG3, PTPRS, FREM2, NANOG, EXT2, COL17A1, KLHL2, KIF23, ALLC, ZEB1, FANCI, TMEM144, NOTCH1, CEP44, ZNF641, ECH1, KIR2DL3, VPREB1, GBF1, EP300, GUF1, TRAF3IP2, ZNF217, EIF4B, MIA2, MAST4, ZNF749, ZSCAN9, RPS6KA3, PLA2G4A, C1orf167, IER5L, SLC7A14, LY9, IGFBPL1, PGPEP1, SLC25A41, C10orf67, FIGNL1, KLF9, HMGB1, HTR1B, DYRK4, BCL2L10, INVS, PDHX, BBS5, SLITRK2, DCDC1, ICE2, SLC22A23, PLEKHA7, CCDC34, PIEZO2, PAX5, SEC16A, ATAD3B, P2RX7, THBS2, C1D, ANKH, SVOP, ACOX1, GALNTL5, SMC1B, VPS50, ALDH7A1, ALG9, PRG2, POFUT4, OR2W3, TLN1, GSDME, ABCB11, COXFA4L3, LTN1, MST1, HDAC8, PEX1, CDKN3, RBSN, PRB4, UROC1, P3H2, DLGAP2, OR8G5, CLMN, STC1, MPEG1, TJP2, CEP126, CR1L, GRIA3, TEX10, CCR7, ADAMTS19, DDB1, HTR3D, SLC39A14, GPR146, ELFN2, CCN1, ITPR3, ARHGAP9, KRT75, PCDHGA2, RABGGTB, TMEM147, ERP44, INTS14, NALF1, CEP152, TRPM5, BRCA2, ZNG1E, TRAF2, MRPL49, NANP, KIF15, POLR2A, BPGM, CFAP47, SLC5A8, AMPD3, SNRPB, ZHX3, SSTR2, EFCC1, MISP3, HLA-A, LOXHD1, ATG12, DHX36, P2RX2, ERC1, UMOD, MDM2, MYRIP, PCDHB9, PABPC3, EFCAB14, DHH, ZSCAN29, SASH1, MAU2, COL14A1, FBXO25, SI, SGO1, PCDHB16, DPP8, RBM39, DNAJC5G, ZMIZ2, SYNPO2, TNS3, NDST2, COL4A5, MAP3K2, PDGFRB, SRI, DNER, FUT6, NFAT5, GHR, SACM1L, ATF7IP, HMGB2, NPAS3, PSME3, PLCG2, PRIM1, CD6, MICA, ZEB2, KCTD1, RTF2, EOMES, CPT1C, ARHGAP10, BRD7, SLC19A2, DRC9, ACVR1C, LRRC14, SRC, LPIN3, PI4KA, MTSS2, DUOX1, CELA3B, USP9Y, AURKC, UBR4, VWA5A, IL10RB, GALT, BRWD1, PRRG2, KLHL22, ZNF3, ZFYVE27, MTR, TM7SF3, TRAF3IP3, ASAP1, FANCC, MMP19, LRP1B, HSPA2, SMAD2, ABCA2, GGA2, RIMOC1, CAMSAP1, PCDHGA3, MGST1, DNAH12, EPB41L2, ALPL, CCDC6, NRF1, ELAVL4, GYPB, VARS2, COL7A1, VIL1, TXNL4B, MARCHF4, BCAT1, PNKP, HOOK2, MKRN1, ADAMTS16, PPP2R5C, CYP21A2, OR4A47, UNG, PIP4K2A, ANO4, ADNP2, MAK, ELN, CELF4, FMN2, PCDH11Y, BUB1, PPP1R15A, PHF3, GDE1, CYP2B6, RC3H1, ITPRID1, MUC12, DCBLD1, WEE1, HADHB, FGFR2, NKTR, MLYCD, IRF4, OR5AP2, PRPS2, SHKBP1, ETV6, CDT1, TMEM132D, AMBRA1, DNAI4, SCYL3, DEPDC5, HSD3B2, DISP1, SHOC1, UNC13A, TMED3, ARHGEF38, AP2B1, REG1B, LRRIQ1, HSPA4, NAV3, RELA, TXK, GAS2L1, CATSPER1, CITED4, POTEC, ATG2A, ZBTB1, TBC1D21, EPHB3, CDH10, MEMO1, PLOD3, TPPP2, PLA2G2A, OTC, TGM6, CLRN3, SSU72L3, UTRN, ANHX, PTK2, ANKZF1, ANK3, TAF1L, TNP1, ASPM, SERPINA12, DNAH11, ZNF415, KLF1, LEPR, USP17L7, CSNK1E, STX3, RNF20, PTPRQ, TLL2, AHNAK, AMHR2, RHOBTB3, VPS16, SYBU, RPAP1, F13B, JARID2, UNC50, POLR1H, PCDHA9, DGKI, LSAMP, THBS1, TERB1, KCNK1, SPATA6L, PHKA2, SRPX2, APEX2, PRSS37, XPA, CTHRC1, SYT7, PRSS2, PRAMEF17, PCNX2, GSAP, MUC7, CD2AP, OR6B2, KIF20B, PPP1R1A, COA4, ASPHD1, MMP8, ZC3H14, SNAP91, ZNF75D, LAMB1, LPIN1, DMC1, PDE6A, POLN, CHD4, MTG1, TERB2, CBLN2, TFPT, ZNF208, ASTE1, CCDC102B, EPHA7, TMEM43, KIAA0586, MPHOSPH9, KRAS, NBPF12, RPA1, SCAF1, EXOC3, ZMYND8, ARMC9, ABCC4, GRAMD1B, GLIS3, CA11, ZNF184, ACD, RTN1, FLG, NXF1, SEMA5A, RALGPS2, TRAPPC8, CIZ1, RBL1, PXN, ITIH2, ALPK2, MYCBP2, SPOUT1, ZNF365, OR1E1, PPIL6, ZDHHC11B, PRLR, AP5M1, MT-ATP6, IGF2R, DDX54, ZFHX4, NPAP1, CDO1, NOSIP, RAP2B, HAUS4, ST18, HRNR, CASP6, KMT2D, AKAP7, PARP9, ERICH3, SSTR5, RNF13, GOLGA2, SPTLC3, RYR1, TAS2R20, XKR4, ASPA, SERPINA10, SKAP2, TIMM10, FASN, KLC3, COX19, OR10R2, TBC1D8, TENM4, FSIP2, TANC1, ZNF676, SYNE1, MACF1, EIF2AK1, KDM6B, IQGAP1, LRRTM3, ALG10, SARDH, C6orf58, MYO18B, CNOT10, CNOT6L, ACACB, GLUD1, IGSF8, RCBTB1, KCNK5, CHEK2, KPNA6, TDRD15, CCSER1, WDFY4, PROKR2, TAP1, CSPG5, SGSM3, DSCAML1, SYNM, COL11A1, GREB1, PIGL, TRIP12, SIRPA, GAL3ST4, NOL9, CSRNP2, EXOC6, SHARPIN, TLE6, IK, JMJD1C, ZNF91, B2M, SPDYE3, WDR47, PEX14, FANCB, COG6, VPS41, LHX1, CCDC22, ZNF692, ILK, RPGRIP1L, LAMA2, SMARCC2, INTS6, MRGPRX1, MNT, SLC17A1, OR13C5, KICS2, TRAPPC9, SERPINB6, ESRRB, PTH2R, OSBP2, PPEF2, HSPA9, KIF1A, ZNF214, TAS2R30, CPA1, H2AC11, NAA10, BMP7, ARHGAP6, NID2, TLL1, KCNU1, DNHD1, TEX15, SREBF2, WDR89, DSPP, RPL31, GPRC5A, LRRC7, MT-ND3, ANKRD12, PAPPA, ZSWIM5, KRTAP1-3, COL4A3, COL6A5, PDZRN4, MGA, OR8H3, OR2L8, GHRHR, PXK, PALS2, FTHL17, NCOR1, PCDH15, HCFC2, GYG1, PC, LRP1, DTHD1, CERS5, SPTA1, CLVS2, CBX5, DNAH6, ENDOG, TAF1, DNAI7, NRP1, MMRN1, GRID2, EPPK1, NFYC, TNS1, CSPP1, PPFIBP1, PELP1, EIF4G2, HSPA8, PLXNC1, SYNE2, TMEM67, NFE2L3, ACKR1, NF1, BHLHE22, GAR1, TACC2, NCOA7, MAP4K4, ZNF277, BAZ2A, GLMN, NLRP14, SGSM1, TMEM70, ZNF805, DDX11, PITX2, VCAM1, PCDHB4, DNAJC13, HNRNPCL2, FUS, SH3YL1, TSSK4, SLC14A1, DNM1, RELN, SLC24A2, POPDC2, HDC, ANK2, CACUL1, MUC17, HNRNPA1, ATP2B3, LTB4R2, ABHD17C, LRRC9, FECH, TUBB8, PRDM5, DAB2, LMOD1, DMD, GSDMD, QNG1, DNMT3A, C6, PHF14, PDE4DIP, CRIPT, ZNF292, DLEC1, GUCY1A2, RPS6KA6, GRM3, SPOCK3, GZMK, ZNF285, CCDC149, OSTC, ZNF814, EED, GINM1, MYOM2, TPR, COX6B2, DRC10, NEK11, NSD1, WNK2, HIP1R, RUFY1, TMEM187, DUSP8, NCAPG2, RASGRP4, PAF1, VWF, MMGT1, IRAG1, RUNX3, GANAB, RBM14, HCFC1R1, ESYT1, BPIFB3, SLC7A9, PCLO, CASQ2, OR5B3, PARP4, SNRNP27, CRISPLD1, FFAR1, HEATR9, AP3B1, ATP8B3, DSCAM, EID3, ACSM2B, CARTPT, PPM1L, ZNF804A, CHD3, TMC5, PDK3, VSIG10L, EDEM3, PCDHGA4, SOX13, OR2L13, TAS2R60, OR4B1, TDRD6, HESX1, SOS1, ALPG, ABL2, OR4C5, LCT, NCKAP1, PTPRT, ASL, PEG10, MCM10, MAP4K3, SSRP1, PUM1, MARS1, FZD6, SLC27A4, FARSA, MPZ, MOB3C, ITGA5, WWC3, AARS1, TAS2R46, CCDC170, SLC22A5, UTP14A, DST, DYRK1A, SALL4, KCNH7, HMGN1, TPCN2, MYO3A, PCDHGA12, PDXK, ANGPTL8, HHLA2, NUP214, TRIM51, CUTC, CDH18, KDM3B, MCTP2, OR8S1, MYBBP1A, VPS36, LGALS1, SPEF2, ZNF705G, ZNF736, BRD10, PHKG1, ZNF717, SLC9A8, DYSF, ERMAP, VEGFD, STK40, CNTNAP3, HIVEP1, NCSTN, PROSER1, AKAP9, HERC2, ZNF652, FBXO28, HSP90AA1, SLC25A13, SRRM2, FBXW10B, NECTIN3, TACR2, SYNRG, RPL11, NLRC5, KMT2A, PRAMEF18, WSCD2, BLTP3B, EBF4, SPTY2D1, SEC31A, CCDC74B, ZNF493, SEC61A1, PDSS2, DCP1A, NPRL3, ZNF268, GEN1, ZNF266, ERBB4, CD70, CADPS, HERC1, HNF4G, SNRK, MAP6, CLEC4G, BARX1, ATP7B, GK5, KIAA0319, TAS2R19, RNF145, NRCAM, RTN2, NES, ZMYM2, BSN, SPIRE1, RGS5, PARD3, PCDHA13, AP4E1, TSEN54, WDR25, UGT1A6, CYP2D6, STRAP, KIF6, NUCB2, BMPR1A, ITGA1, C17orf107, LMOD2, ESPL1, C4BPB, TNRC18, KRT6B, TPSD1, ANKRD18B, OR2A7, FN1, CCNB1, SRCAP, CHST9, MT-CO1, PDCD1LG2, COL24A1, JAK3, HLTF, NOTCH2, NELL2, FOXI1, PIBF1, ACTC1, SAMD11, CNST, CYP4F2, VIRMA, DEK, MAP1S, BTBD7, GIGYF2, NEXN, EPB41, A4GALT, ZGRF1, RPTN, DNAAF10, HIPK2, RNF6, TMCC2, UGT2B11, PDGFD, ADAMTS2, NSD3, MYCL, HDHD5, LRTM3, CAVIN1, GOLGB1, CHCHD6, ZNF432, RPL18, GCFC2, SPSB4, WNK1, NRIP1, CSTF2T, WDR87, TGM1, SNAPC5, SORD, MYO9A, RAB7A, NFS1, SRP54, GOLGA8R, IFT70A, RNF148, TNIK, KRT8, SAMD3, LILRB1, SFMBT1, TLN2, EP400, PLXNA4, MMP12, CEP250, AGAP6, BPIFC, GPKOW, GABRB2, SQSTM1, MUC4, FAM3C, PRMT2IP, FNDC3B, MOB3A, CTAGE8, SKP2, RUNX1, COL3A1, AKR1C8, NLRP5, STARD13, SLC17A3, SFTPA1, NPAT, OPN5, DDX59, B4GALT6, SLC4A7, NCKAP5, ZNF519, RNF10, ANO10, CPSF6, DMP1, ZNF223, CHRNA1, CCDC7, ITIH5, ZNF816, CSMD1, TNFAIP3, ARSB, ACOT9, CEPT1, RAB32, PTCH1, FASTKD5, CPLANE1, OR6S1, FAM90A23, CRB1, IQGAP3, CRLF2, SMARCC1, WDR24, DLGAP3, NEB, GLS2, WDPCP, P2RX4, ABAT, OXR1, GRPEL2, ARAP2, ANKRD35, PTPN12, VPS8, CRELD1, TBC1D3B
Column: 41467_2021_23379_MOESM7_ESM.xlsx-Supplementary_Data_3a-Unnamed_63
Caption: study the genomic landscape of NPC subtypes. A total of 2662 somatic mutations including 2**3**  Supplementary Data 3

Genes (795): OR5T1, TSPAN4, KRTAP5-9, TTC17, RPS6KA4, OR51S1, TCP11L1, PPFIA1, KLC2, GALNT18, FAU, MS4A5, CDC42EP2, MARK2, CCDC88B, OR51F2, PHF21A, MPEG1, ZFP91, OR51E2, HBG2, CDC42BPG, SLC22A9, VPS51, HIPK3, OR9I1, OR8J1, OR5J2, FLRT1, PPP1CA, OR4C13, NRIP3, NAALADL1, OR4C11, SLC25A45, COMMD9, OR4C6, RASGRP2, GLYAT, C11orf86, EHBP1L1, API5, ACCSL, EIF3M, OR56A5, SAA2, ZBED5, MED19, SAA4, OVCH2, WT1, PGAP2, KRTAP5-10, SYT8, ACY3, OR10A2, OLFML1, ABTB2, HNRNPUL2, TMEM132A, KRTAP5-3, TNNI2, E2F8, OR5AK2, OR9G1, SLC3A2, OR5A1, KCNK7, B4GAT1, RAG2, OR10AG1, ATG13, C1QTNF4, KCNA4, TSG101, OR52M1, PPP1R14B, C11orf24, FBXO3, MACROD1, MYOD1, SF3B2, LTO1, TM7SF2, DDB2, CD59, OR4A47, ZNF215, TPH1, PLAAT4, PGA3, PRMT3, RTN4RL2, CCKBR, OR8H2, CTSW, CD6, CNIH2, FNBP4, CCDC73, TSPAN18, OR52R1, LIN7C, SCGB1D4, SYT9, OR56A4, OR5AS1, CD5, ILK, NUDT8, FOLH1, ACCS, OR56A3, ARFIP2, MUC15, OR52D1, CSNK2A3, SBF2, OR9G4, OR8J3, PTPRJ, CST6, GAL3ST3, POLR2G, RBMXL2, MRPL21, RIC3, PTPN5, FIBIN, TAF6L, PPP2R5B, SSRP1, OR4D10, OR5W2, PLEKHA7, INTS5, CYB5R2, LARGE2, OR5B17, ZDHHC5, ZFPL1, SERPING1, FSHB, AMPD3, TRIM34, FADS2, TTC9C, MYRF, OR51E1, SCGB2A1, BDNF, OR4X1, CD44, FGF3, OR4C15, OR51A4, BTBD18, ANO1, SOX6, ROM1, NAV2, LDLRAD3, LBHD1, TMEM223, ABCC8, MRPL16, TCN1, NDUFS3, SWAP70, SAAL1, TRIM49B, PGA5, HARBI1, CAPRIN1, LUZP2, SVIP, TMEM258, C11orf96, CDK2AP2, FIBP, OR51M1, OR5L2, HTATIP2, MRGPRX2, F2, SYVN1, ALDH3B1, GAS2, ZFTA, BTBD10, C11orf68, RNF121, SCUBE2, MTA2, DPF2, OR51B2, TCIRG1, NAP1L4, DUSP8, NELL1, TEAD1, SYT12, KRTAP5-7, GLYATL1, NRXN2, DGKZ, TIGD3, OR52E2, OR5M3, OR5B12, VWCE, ELF5, SLC67A1, SLC43A1, ZNRD2, OR51T1, C11orf42, TRIM21, HBG1, OR4D11, C11orf16, POLR2L, AP5B1, PSMA1, AKIP1, MRGPRX1, ALDH3B2, ZNF408, PCNX3, TMEM9B, NLRP14, YPEL4, SLC17A6, SNX32, STK33, CAPN1, BEST1, LYVE1, TNNT3, TMEM41B, OR51I2, CATSPER1, C11orf21, OR51G1, OR52W1, ZDHHC24, RRM1, OR8U1, LRRC55, RTN3, OR52I1, RNASEH2C, CRY2, OR51G2, HPX, SLC22A6, MYEOV, OR10A4, LMO2, KRTAP5-11, PRDM11, PLAAT3, OR56A1, EHD1, C11orf98, OR8H1, SCGB1A1, LAMTOR1, CAT, BATF2, ACP2, ZNF214, ASRGL1, MPPED2, ATL3, RCN1, PRG2, PSMC3, KMT5B, GANAB, OR9Q2, TRPT1, MMP26, GPR152, UQCC3, OR10W1, MS4A18, FKBP2, MS4A10, PELI3, MRPL49, ELP4, MEN1, RNF141, OVOL1, BRMS1, SMTNL1, MYBPC3, TSGA10IP, COPB1, OR51L1, RPS6KB2, LDHAL6A, NUDT22, CCDC85B, OR5L1, PAMR1, DENND2B, OR5M9, OR8U8, IMMP1L, FAR1, NUCB2, ARL14EP, GPR137, MDK, OR2AG2, SCGB1D2, LRRC10B, BMAL1, ALKBH3, TMEM86A, LTBP3, QSER1, OR4C16, CCDC86, LGR4, DNAJC24, PLAAT2, OR52N4, RASSF10, RBM14, CTR9, RHOD, LRRC4C, PC, SAA2-SAA4, PNPLA2, TRIM51, ZBTB3, TRMT112, NR1H3, MUS81, OR52B6, CHKA, EXT2, MRGPRD, INCENP, ASCL2, OR5M11, EIF4G2, LGALS12, PHLDA2, SCGB2A2, PAX6, CD82, SLC22A24, MUC5B, SYT13, KRTAP5-5, OR4S1, MRPL11, FOSL1, OR5I1, PEX16, CORO1B, CARNS1, CNGA4, TRIM5, TMEM109, TRIM68, DKK3, OR51F1, OR51A7, TIMM10B, CYP2R1, AGBL2, BBOX1, FAM111B, FJX1, KDM2A, ZP1, FADS3, OR9Q1, OTOG, CCDC179, OR4C12, OR4D9, ADM, KRTAP5-4, RPS13, SF1, GLYATL2, SAA1, ASCL3, MRGPRX3, ACTN3, PPFIBP2, MADD, OR5D13, P2RX3, MAJIN, OTUB1, RRAS2, SPI1, OR2AG1, KBTBD4, NDUFS8, KIF18A, STIP1, OR8I2, OOSP2, OR8K3, UBE2L6, EFEMP2, DDB1, OR51B4, EHF, PRPF19, OR10A6, CCDC34, OR6Q1, CKAP5, CTSF, UBQLN3, SLC6A5, GAL, COX8A, OR5F1, CHST1, RELA, FREY1, LRP4, OSBPL5, CTSD, FADS1, GNG3, SELENOH, SPINDOC, DENND5A, CHID1, IGF2, MS4A12, MRGPRE, RAB1B, FAM180B, MS4A8, IGSF22, OR52I2, BSCL2, ART5, HPS5, OR5B3, OR1S2, SAC3D1, IFTAP, TRIM64C, OSBP, PRDX5, AHNAK, CTTN, HBE1, OR5P3, AIP, TMEM179B, POLA2, SMPD1, MRGPRX4, TSPAN32, ZNF143, EIF1AD, TMEM216, OR52L1, PATL1, OR5A2, MAP3K11, KCNJ11, FGF4, TBC1D10C, DEPDC7, RCE1, CRACR2B, NDUFV1, OR2D3, MS4A1, CARS1, CTNND1, OR6A2, OR51D1, IPO7, KCNK4, TRIM48, TRAF6, OR4C46, TPP1, OR10A5, OR52K2, RBM14-RBM4, UBQLNL, CD151, MICAL2, OR2D2, SLC22A12, PTPRCAP, NPAS4, MRPL17, OR4C45, LMO1, OR4A16, VEGFB, KRTAP5-8, KRTAP5-1, ZNHIT2, TAF10, WEE1, DCDC1, OR8K1, TRIM6-TRIM34, TSSC4, LRTOMT, SLC5A12, OR52N5, ARHGAP1, TRIM3, RAB3IL1, SLC29A2, OR1S1, PTGDR2, OR5D14, C11orf58, APIP, ATG2A, RAPSN, CD81, EML3, TMEM138, SYT7, RPL27A, STX5, FANCF, OR4S2, OR52B4, RCOR2, OR5T3, IL18BP, STX3, NUP98, BAD, NUP160, MUC5AC, OR5B21, OR5AP2, DNAJC4, RIN1, OR4C3, INSC, OR52E4, DAGLA, SPON1, OR5AR1, SLC22A10, OR52N2, TRIM22, OR51Q1, TMX2, MISFA, TRPM5, OR52A1, B3GAT3, PARVA, KRTAP5-6, MS4A4A, NLRP10, SART1, FGF19, DEFB108B, AMBRA1, TIMM10, ANKRD13D, WDR74, OR51A2, OR8U3, EIF3F, STIM1, OR52E6, SNX15, PDE3B, BANF1, OR10V1, INS, LPXN, OR52A5, CALCB, MOB2, ANAPC15, FHIP1B, TPCN2, IFITM10, OR4A5, SLC22A25, TRIM44, CSKMT, OR51V1, TP53I11, TOP6BL, PYGM, KRTAP5-2, SHANK2, FAM89B, CDCA5, PRRG4, PPP6R3, ANO5, ZDHHC13, OR8H3, KCNQ1, BBS1, APLNR, RHOG, CDKN1C, CHRM4, ALX4, MS4A6E, PLAAT5, LSP1, MUC6, GPHA2, SCGB1D1, SSH3, INS-IGF2, SPTY2D1, OR4B1, CHRNA10, FTH1, RBM4B, CPSF7, SLC22A11, NUMA1, ARL2, SCYL1, SLC43A3, MRGPRG, OR56B1, PLCB3, CSTF3, SERGEF, SLC15A3, DCHS1, IRAG1, LRFN4, CCND1, OR51I1, OR52K1, OR51B5, NADSYN1, TKFC, CLP1, NCR3LG1, CATSPERZ, USH1C, MS4A2, OR5D18, OR10A3, PRR5L, PACSIN3, MUC2, TMEM134, SPTBN2, OR5M10, LRP5, TRIM66, GSTP1, DPP3, OR4A15, CREB3L1, SAXO4, RBM4, DTX4, OR56B4, DRAP1, CHRM1, CD248, PIK3C2A, VPS37C, PACS1, OR10Q1, USP47, METTL15, SIPA1, ZNF195, NXF1, OR5M8, OR52B2, OR52H1, UNC93B1, OR4P4, FAM111A, CALCA, KAT5, YIF1A, NAT10, HBD, CYB561A3, HBB, CSRP3, TRIM6, EEF1G, TMEM151A, CABP2, BRSK2, LRRN4CL, SLC35C1, PTPMT1, GTF2H1, CLCF1, TBX10, PTH, CNTF, MS4A13, CATSPERH, PDHX, OR52J3, MS4A15, PRG3, MRPL23, OR51B6, OOSP1, OR5B2, CFL1, CABP4, C11orf91, HSD17B12, AP2A2, POLD4, OR52E8, ESRRA, TUB, RAD9A, ART1, TH, OR52N1, SDHAF2, SPDYC, ANO3, DNHD1, MTCH2, CELF1, DBX1, APBB1, OR5P2, TESMIN, RRP8, MS4A3, TOLLIP, CCDC87, MAP4K2, IGHMBP2, OR5M1, MS4A14, RAG1, LDHC, FRMD8, ARFGAP2, SLC1A2, KIAA1549L, OR4X2, FADD, UBXN1, PGA4, MS4A7, OR5AN1, MAPK8IP1, MS4A6A, UEVLD, DHCR7, CPT1A, SLC22A8, CAVIN3, OR5D16, OR4D6, LDHA, CCS, KCNC1, TUT1, FERMT3, OR5T2, OR8K5, GRK2, MRGPRF, FEN1, NAA40, CNOT12, PITPNM1, SLC39A13, CSTPP1
Column: 41467_2021_23379_MOESM7_ESM.xlsx-Supplementary_Data_3b-Unnamed_1
Caption: study the genomic landscape of NPC subtypes. A total of 2662 somatic mutations including 2**3**  Supplementary Data 3

Genes (11): CEP104, TP73, CHD5, C1orf174, KCNAB2, AJAP1, SMIM1, LRRC47, DFFB, CCDC27, NPHP4
Column: 41467_2021_23379_MOESM7_ESM.xlsx-Supplementary_Data_3b-Unnamed_3
Caption: study the genomic landscape of NPC subtypes. A total of 2662 somatic mutations including 2**3**  Supplementary Data 3

Genes (130): MRPL13, ENPP2, KLHL38, LYNX1, ATP6V1C1, SACK1A, CYRIB, CSMD3, COLEC10, OC90, FZD6, POU5F1B, ZFPM2, SAMD12, MED30, DPYS, BAALC, MTSS1, ST3GAL1, DEPTOR, LY6D, EIF3H, AARD, SLA, KCNV1, TRAPPC9, SLC25A32, CYP11B1, HHLA1, LRP12, ABRA, TMEM71, MAL2, COL22A1, DSCC1, WASHC5, SYBU, ADGRB1, FER1L6, TMEM74, TG, SLURP1, TNFRSF11B, RIMS2, SNX31, ATAD2, ZNF572, EIF3E, AZIN1, DNAAF11, CCN4, ZNF706, SNTB1, C8orf76, CTHRC1, GPR20, RRM2B, CHRAC1, KCNK9, TYW2, DENND3, MTBP, CYP11B2, FBXO32, LRATD2, ADCY8, UBR5, NDRG1, NUDCD1, EFR3A, GML, COL14A1, PKHD1L1, MROH5, KHDRBS3, PTK2, TRPS1, KLF10, GRHL2, PSCA, DCAF13, HAS2, PTP4A3, EBAG9, TMEM65, KCNQ3, ZHX1-C8orf76, FAM91A1, RNF139, ENY2, FAM135B, NSMCE2, JRK, SQLE, PHF20L1, OXR1, GSDMC, ANXA13, TRHR, DERL1, LYPD2, NCALD, RSPO2, NDUFB9, LY6K, MYC, EMC2, NTAQ1, TSNARE1, THEM6, TAF2, PABPC1, ZFAT, ASAP1, RAD21, ARC, SLC45A4, YWHAZ, TATDN1, ODF1, SLC30A8, ANGPT1, AGO2, ZHX1, ZHX2, TBC1D31, UTP23, EXT1, DCSTAMP, TRIB1
Column: 41467_2021_23379_MOESM7_ESM.xlsx-Supplementary_Data_3b-Unnamed_4
Caption: study the genomic landscape of NPC subtypes. A total of 2662 somatic mutations including 2**3**  Supplementary Data 3

Genes (249): EIF4H, ZSCAN25, KCTD7, ZCWPW1, UPK3B, STAG3, AUTS2, BUD23, SAMD9L, GTF2IRD2, TAF6, CFAP69, TFR2, ZNF394, BHLHA15, ZNF3, ELAPOR2, PEX1, SGCE, SPDYE5, GTF2I, EPO, BCL7B, TRAPPC14, PHTF2, SDHAF3, EPHB4, GTF2IRD2B, CYP3A7-CYP3A51P, MDH2, ASL, SMURF1, STEAP2, CASD1, CCL24, RUNDC3B, GRM3, VPS37D, ZNF727, PTPN12, ANKIB1, TBL2, PDK4, PON2, SLC12A9, MLXIPL, CASTOR2, DLX6, TEX47, KRIT1, MCM7, ERV3-1, BAZ1B, GNAI1, RFC2, ACTL6B, VKORC1L1, GIGYF1, CROT, CYP51A1, ZNF736, SEMA3C, BET1, STEAP1, CD36, TRIM4, GTF2IRD1, MRPS17, ATP5MF, GALNT17, MBLAC1, RCC1L, GNB2, PILRA, TMEM60, CNPY4, SLC25A40, SSC4D, TRIM73, CLIP2, VOPP1, ABCB1, PON3, CDK14, CCL26, TMEM270, CYP3A43, LIMK1, SAP25, GSAP, PSPH, PPP1R35, HGF, COL1A2, ASB4, TMEM130, ZP3, LAMTOR4, NSUN5, LMTK2, MTERF1, PON1, ZNF138, BUD31, SPACDR, TYW1, POMZP3, TMEM225B, ZNF789, ZNF679, CALN1, POR, SEMA3E, CRCP, SEMA3D, ZNF716, UFSP1, ZNF117, ZAN, NPTX2, CCDC146, SPDYE8, ARPC1B, PPP1R9A, ZNF273, VPS50, CLDN4, SBDS, TRIP6, CLDN3, LRRD1, TPST1, ZKSCAN1, TFPI2, CPSF4, TYW1B, YWHAG, CYP3A4, CYP3A5, NIPSNAP2, GJC3, ZNF655, POM121, TRRAP, GAL3ST4, FBXO24, TMEM248, ZNF804B, SAMD9, SUMF2, STEAP4, GNAT3, STYXL1, RBM48, SLC25A13, GNGT1, DLX5, TMEM243, TECPR1, FZD9, ZBED8L, BAIAP2L1, TMEM120A, AKAP9, ABHD11, KPNA7, DNAJC30, GTPBP10, FGL2, GUSB, ACHE, ZNF107, ZNF92, RSBN1L, MUC3A, ZNF735, AP4M1, DTX2, AZGP1, CACNA2D1, CHCHD2, LAT2, PCLO, GNG11, FZD1, HSPB1, TRIM50, CLDN12, GATAD1, CALCR, DMTF1, HEPACAM2, STX1A, ZKSCAN5, FKBP6, TSC22D4, ADAM22, RHBDD2, PHKG1, FAM133B, TAC1, POP7, NCF1, DYNC1I1, GPC2, ELN, SRI, ZNF680, OCM2, LDB3, ZNF479, ASNS, PILRB, ARPC1A, SEMA3A, CYP3A7, ATP5MF-PTCD1, ZNF713, AGFG2, METTL27, BRI3, NUPR2, PEG10, COPS6, PTCD1, TRIM74, MEPCE, PVRIG, RABGEF1, MOSPD3, CDK6, NYAP1, OR2AE1, LANCL2, DBF4, SRRM3, SEM1, ERVW-1, LRCH4, SPDYE3, ZSCAN21, HIP1, MAGI2, CCT6A, SRRT, PCOLCE, POM121C, ABCB4, PDAP1
Column: 41467_2021_23379_MOESM7_ESM.xlsx-Supplementary_Data_3b-Unnamed_5; 41467_2021_23379_MOESM7_ESM.xlsx-Supplementary_Data_3c-Unnamed_11
Caption: study the genomic landscape of NPC subtypes. A total of 2662 somatic mutations including 2**3**  Supplementary Data 3

Genes (60): PHLDA1, TSPAN19, ZDHHC17, TRHDE, GALNT4, ACSS3, OTOGL, MGAT4C, GLIPR1L1, RLIG1, BTG1, ATP2B1, NAP1L1, GLIPR1, PTPRQ, PLEKHG7, DCN, KITLG, KRR1, ATXN7L3B, CSRP2, TBC1D15, SYT1, TPH2, NUDT4, MYF6, DUSP6, CEP290, RASSF9, TMTC2, MYF5, CCDC59, TMTC3, NTS, EEA1, PPP1R12A, E2F7, CCER1, SLC6A15, EPYC, UBE2N, ZC3H11D, PAWR, OSBPL8, BBS10, ALX1, KERA, METTL25, CAPS2, LUM, MRPL42, POC1B-GALNT4, LRRIQ1, NAV3, POC1B, LIN7A, PPFIA2, SOCS2, GLIPR1L2, KCNC2
Column: 41467_2021_23379_MOESM7_ESM.xlsx-Supplementary_Data_3b-Unnamed_6
Caption: study the genomic landscape of NPC subtypes. A total of 2662 somatic mutations including 2**3**  Supplementary Data 3

Paper: PMC8144567 (part 3 of 5)
